Source: Rummagene, which extracts columns of genes from supplementary tables. Genes are given as human symbols even where the study used another organism, and not in the table's order.

Genes (15): CLDN14, OTOF, HGF, MYO6, TMIE, ESPN, TECTA, MYO15A, MYO3A, PCDH15, USH1C, MYO7A, TRIOBP, TMC1, GJB2
Column: CPZ1-1-0.nxml--GENE
Caption: for autosomal recessive, followed by a number that corresponds to their discovery order (Table **2**)  Non‐Syndromic Congenital Hearing Loss with Their Locus Classified by Cause of DeafnessGJB2GJB2 or GJB6SCL26A4HGFOTOFMYO7AMYO15TMIETMC1CDH 23USH1CPCDH15TRIOBPCLDN14MYO3AWHRLESPNMYO6TECTA

Paper: PMC8191509
